Paper: PMC4231470
Gene lists read by software from the paper's tables and supplementary files (Rummagene). Names were converted to human gene symbols, whatever the organism studied; row order is not kept.

Column: 1756-0500-6-431-S2.xls-Sheet1-gene_name
Caption: Stimulation of Caco-**2**  Additional file 2: Table S1List of all differentially expressed genes (P<0.02), statistics and annotations  Click here for file
Genes (786): AIF1L, KIAA0040, ZNF776, RNF43, PIGK, PKP4, SLAMF1, RPA2, CLVS1, ZFR, ZNF619, PTPRR, ADGB, MLIP, PNMT, ARL14, NPHP3, CILK1, KRT35, DLGAP5, LYRM7, ABCC3, IRX3, TMEM167A, XYLB, ARHGEF26, TMEM80, COL1A1, HEATR3, SPATA2, PDCD6IP, DPH3, FBXW4, ABRAXAS2, H1-4, TMEM45A, DDX6, ARFIP1, ARHGEF15, NXNL1, KHDC4, PKDCC, FAM193A, FAM13A, MYO3A, ZBTB25, BNIP1, MFNG, ENTPD4, AGXT, SLC39A9, S100A4, CCDC178, CNGA4, SULT1C2, BLTP3A, F3, KIAA1191, RAB33A, FAM185A, FNIP2, TMEM185B, TMPRSS11B, CPNE3, C6orf163, KLHL11, USP16, FLRT1, ZNF394, FAM114A1, ARHGAP18, DTX1, GPHB5, NUDT19, MLXIP, C6orf15, LRIT1, PLXNC1, CELSR1, NEK8, GTPBP3, BPTF, ODAD4, MAK16, SLC25A16, INTS6, GOLGA8A, ZNF700, FOXO1, NUP35, RAI1, ANGPT2, SLC25A31, UBAP2, COL26A1, TFPI, NRDC, TRDMT1, CNDP2, ATXN2, RNFT1, SCAPER, OLFM4, IGDCC4, FAM222B, HBM, SFTPD, SLAMF6, PLXDC2, POLR3G, LGALS8, TTLL13, ARID1A, OPN5, TUBE1, PPP2R1A, STPG1, ZC3H11A, GATA3, ORC6, DPYSL5, KCNB2, KLHL8, FOXA2, METTL8, ZNF624, CFD, IQSEC1, BMP15, STX16, MTIF3, CAPN6, UBE2N, PPP6R3, ERN1, TMEM145, TMC4, ABHD1, ATP4A, CDH20, ALKBH8, PPM1K, LSM3, LVRN, IL27, EFNA2, UBR4, ITM2B, XG, NXPH2, PLCB1, CTTNBP2NL, DHTKD1, SESN3, NMU, SPACDR, SELENBP1, REC8, ENY2, DEGS1, CELA3A, IL17B, DDX50, RHPN2, SSX1, GALNT6, MAP2K6, ADAD2, MTIF2, HP1BP3, IL6ST, TMEM17, TMEM47, MAP2K4, BRWD3, P4HA1, NCKAP1L, ADAM23, B3GALT2, SHE, FBXO11, FRAS1, TTC23, EPHA5, HEXD, DEFB125, OGDHL, TMEM44, RBL2, DERL2, FIBCD1, FGFR2, EML6, KLHDC10, LRCH3, ZNF514, RTL8A, FAM169A, CLDN8, RCBTB1, ELP2, WDR82, PLEKHH1, MB, MANEA, SAPCD1, FBXL4, PRXL2C, PPP4R2, PRPF8, CREB3L1, PRC1, ACAD8, TSC22D2, ZCRB1, KLRC4, RAB29, EFEMP2, SERPIND1, ZBTB38, GET1, POF1B, FATE1, PNLIPRP1, BIK, RNF167, LRIG1, BATF, SLC26A9, TNS2, ZDHHC11, ZNF573, C1RL, TRAPPC10, LAMA1, MYNN, MINDY2, NMUR2, SLC13A2, DIRAS3, HEG1, CLPS, S100P, KCND1, FBXL7, MMP10, SP2, CSNK1G3, GRN, MRGPRX4, SLC16A3, PID1, ANKRD12, BCAP29, ANKRD37, SAA4, LONRF3, KRR1, MAP3K14, EPRS1, USO1, DDX55, DNAJC8, MICAL3, OSTF1, PGM3, CACNB4, INPPL1, GPD2, MAMLD1, AASDHPPT, HOXC9, PPP1R15B, RBPMS, TPPP, WNT2, NLRP8, TRAPPC8, PREX2, KIF5A, CLU, PGRMC2, TNNC2, SGK3, CLDN5, TOX3, TIFAB, NPBWR2, LRRC8C, PHLPP1, RNF44, PEX39, PDE4D, CREBBP, HCK, TCEANC2, GABRA2, COL6A5, HEATR1, AUTS2, GRTP1, SERTAD2, ZNF235, RALGPS2, SLC2A4RG, FOXO3, IFNA21, ZNF83, ZKSCAN1, CCL22, ZIM2, CSN3, FRG1, ZBTB26, UNC5B, DLG5, SHOC2, ISM2, CD81, XIAP, WNT16, TAOK1, GLI3, ABO, ZNF185, SMARCC2, GATAD1, NR2E1, NR2F2, FAM47C, SLC25A44, DCLRE1C, NUDT2, NDUFA7, GNG12, APPL2, RBM33, SMC3, CEP126, PFN4, NTN4, HELZ, SNN, MTF2, ITGA6, BRSK2, CCDC87, IGSF21, CLEC4D, MTTP, BRINP2, PIGU, DYM, SSX2IP, IQGAP1, PLCB4, PF4, TRAK2, SMIM8, RAX, PNMA1, SLC9B1, XRN2, SMC2, USP35, GAS2L3, ZNF426, TP53I3, G2E3, UBN2, COLEC12, CHGB, RLF, IREB2, LFNG, SERPINA3, RRAGD, NDUFS1, DHRS11, FBXW2, GTF3C3, ING3, ZNF311, SIN3B, TMEM131, PRRC1, STRN, BTBD17, CENATAC, APOBEC1, NSD1, ADAM20, UTP14A, RPF2, GJC2, P2RX7, ACAP1, MFAP2, PAX5, IFNW1, MCOLN1, TMEM67, CDC5L, CNTN5, ISG20L2, MINDY4, CPLX1, DNER, FHOD1, DLEC1, CIDEA, UBE2Z, SLC1A6, MAGEA10, IGF2R, DAD1, DHX9, ABCB7, CTIF, ZNF10, LMAN1, KLHL14, POLR2J, CDC27, DNAJC12, MAML1, EIF2AK2, LMX1A, PLOD1, MRPL1, UBXN4, KRT4, ELAPOR2, EP300, NOL8, PRKAR2A, ANKRD1, AKR1D1, MACF1, ASPNAT, NLGN4X, MYH13, CFAP92, TNPO1, NUP155, TMTC3, ZSWIM3, RAPH1, GTF2A1, FOXK1, ADAMTSL5, CLCN3, NFATC2IP, XRCC2, KRT24, CCN2, PMAIP1, CBX5, TAF11, CCDC18, FAM177A1, TAF1C, CD160, CRAMP1, VDR, R3HDM2, ZNF208, HOXA1, PROX2, OR1J4, C2orf15, PUS10, MTREX, DHX40, LZIC, ALPG, CRHR1, PDILT, MAPK6, ZNF320, PHRF1, COL27A1, MYORG, ASPSCR1, TIMM10, ZNF587, ZCCHC9, ENDOD1, NOL10, EXOC6, KCTD1, PIK3CA, SYNJ2, TMEM192, SCAMP1, SLC35E2B, FLACC1, SPATA25, CLDN18, ZMIZ1, BMX, ESCO1, WDFY1, CHAMP1, LY6G5B, TSLIG3B, FOXRED2, CD8A, RALGPS1, GOSR1, ANKRD6, HMGN5, GABRA4, GDE1, STX1A, CYP4F11, DCAF17, SHANK2, MBNL2, NRTN, YEATS2, SAP130, TRAPPC2, TRMT10A, INTU, B4GALNT1, THAP10, ACTMAP, QNG1, CNRIP1, SPMIP5, ASXL2, GNLY, SLC11A2, ASNSD1, TMT1A, KANK4, ARHGAP29, ZC3H3, PABIR2, LCN8, ZNF649, ARAP3, SLC17A9, GCC1, TEAD3, GJD3, AVL9, TBK1, ACTB, PSPH, RORB, NUP62, PLEKHA6, CDH1, CEBPZ, C17orf78, LPP, CAMK2D, EPHA4, PARD3, ST6GALNAC1, UNKL, TNF, ZNF346, TCF3, PITX2, RCBTB2, SLC30A9, PLIN3, PSME4, CD68, KRT20, THRAP3, PSPC1, SLC28A1, WSB1, PPP1R21, FAM221A, CEMIP, TAS2R38, ONECUT3, PROZ, PRG4, PSTK, MRPL15, ZSCAN21, RLIG1, HAX1, MSANTD3, LPAR3, GPA33, FAM229B, KCNE5, PLSCR4, EYA3, PLIN2, SHROOM3, TMEM171, ROBO4, ZNF471, VPS4B, SPAG7, PIGW, BBOX1, CDK20, IRX2, EXOC5, SMARCAD1, MRPL39, KLK5, TBC1D2B, OTOR, PBX1, AKAP10, MED25, PABPC1L, TREH, GATA6, TNFSF14, CHERP, ZNF280A, DHX57, PDE6B, NR1D2, IGF2BP2, DRD4, PTPN7, DEPDC1, LATS2, PRPH2, ZNF141, MTUS1, ATP13A5, RNF114, RELN, ZNF827, TNS3, PAGE4, CP, GABRR2, STK32A, CEMP1, C2orf69, ANKRD7, MNT, SNAP23, COL15A1, AVPR1A, IRF9, SLC9A2, LMOD2, TPRG1, MANSC1, HNRNPCL1, MNAT1, PDP2, KIT, KLF3, RSRP1, BICC1, POPDC2, TFAM, ZNF22, TMEM102, IRS1, PELP1, WFDC3, NAPEPLD, ZNF785, UHMK1, OSBPL11, DYNC2I1, UVSSA, DSC2, MAPK4, PIM2, TSLIG2, CDC42, ARL2BP, ZNHIT3, OR1J2, LOXL3, C1QTNF3, SLC25A37, SERPINE2, CENPF, ENPP1, OAS3, TAPBP, USP34, NKX2-3, LGR6, PNPLA8, WNT10A, RND3, ZFHX3, CTDSPL2, C1QTNF9, SRGAP1, PPARD, SPAG4, LGALS1, CCNH, GPR12, FYTTD1, RBM7, FBXL20, PIGX, PWP1, ERO1A, HOXC12, HDAC1, PRCC, VTI1A, KCNK6, KIF20A, LOC730098, FSD1, TRIM14, OGFOD3, TRPV2, ZNF385A, PBLD, CASQ1, TRIM67, DNAJC22, LTN1, MID1, WASHC4, C12orf42, KCNN4, CYB5R4, AIF1, CCL8, CAMSAP3, DDX60L, FAM221B, HIPK4, GLIS1, CDKN3, ISCA2, PCP2, SEC16A, NICN1, POLR1F, TNFRSF25, SULT1B1, FGF19, FBXO25, PIGN, MYCBP, ERMAP, NGEF, MED24, EMG1, FAM181A, UBE2K, THBS2, LAMTOR5, SPINK6, DPM2, IL18RAP, PTPRM, PPP2R3C, ASNS, SLC5A9, EZR, IKZF5, NOSTRIN, SALL4, CENPE, TRAF5, ZNF436, WHAMM, MS4A12, PAMR1, CBFA2T2, UBQLN2, USP9X, PURB, PEX14, CASP5, WDR93, HORMAD1, SETX
